Paper: PMC10610475
Source: Rummagene, which extracts columns of genes from supplementary tables. Genes are given as human symbols even where the study used another organism, and not in the table's order.

Column: pharmaceutics-15-02423.nxml--F_Code
Caption: and cumulative % released at 3 h (Y3) were selected as the response variables (**Table 2**)  Tensile strength, film expansion %, and cumulative % released at 3 h of SMV-FAPFsF1F2F3F4F5F6F7F8F9
Genes (7): ATP5PF, F2, F3, F5, F7, F8, F9
